Paper: PMC2694938
Gene lists read by software from the paper's tables and supplementary files (Rummagene). Names were converted to human gene symbols, whatever the organism studied; row order is not kept.

Column: v1.xml-Table_1-Variable_Median_25_75_percentiles
Genes (11): CCL2, CXCL8, IL10, IL13, IL17A, IL2, IL4, IL5, IL6, IL7, MUC16
